Paper: PMC4201154
Gene lists read by software from the paper's tables and supplementary files (Rummagene). Names were converted to human gene symbols, whatever the organism studied; row order is not kept.

Column: supp_btu483_Supplementary_Data.xls-Table_S1-Unnamed_3
Caption: Supplementary Data
Genes (5): ALYREF ASAH1 CTSG GC TBXT
